Paper: PMC7061309
Gene lists read by software from the paper's tables and supplementary files (Rummagene). Names were converted to human gene symbols, whatever the organism studied; row order is not kept.

Column: v1.xml-Table_2-Gene; v1.xml-Table_3-Gene; v1.xml-Table_4-Gene; v1.xml-Table_5-Gene; v1.xml-Table_6-Gene
Genes (6): DACT2, GATA4, HDAC4, MDM2, PAK6, UBE2V1
